Source: Rummagene, which extracts columns of genes from supplementary tables. Genes are given as human symbols even where the study used another organism, and not in the table's order.

Genes (7): ERBB2 CD274 CD19 CD38 IL6 IL5 EGFR
Column: 12248_2021_Article_643.nxml--Target
Caption: have witnessed rapid growth in recent years: cancer immunotherapies, also referred to as immuno-oncology (**I**)  List of mAbs Approved or in Clinical Development for the Top 10 Targets in I&I and IOEGFRHER-2PD-1CD20PD-L1TNF-αCD19IL-6CD38IL-5

Paper: PMC8490245
